Paper: PMC12088451 (part 1 of 3)
Gene lists read by software from the paper's tables and supplementary files (Rummagene). Names were converted to human gene symbols, whatever the organism studied; row order is not kept.

Column: pnas.2422236122.sapp.pdf-7-16c0lu_3s0_65_1_te_9r__id_14
Genes (9): CD14 CD163 CD33 CD5 CD86 CX3CR1 THBD TREM1 XCR1

Column: pnas.2422236122.sapp.pdf-10-Antibody_panel_for_cell_sorting_for_RNA_sequencing
Genes (21): C5AR1 CCR2 CD14 CD163 CD19 CD274 CD33 CD40 CD5 CD83 CD86 CLEC10A CX3CR1 CXCR3 FCAR FLT3 IL3RA NCAM1 THBD TREM1 XCR1

Column: pnas.2422236122.sd01.xlsx-cDC1_Bulk-Unnamed_1
Genes (77): ABCA13 ABCA6 ACHE ACTBL2 ADAMTS5 ADGRV1 ARHGEF3 BIRC3 BMPR1A CA6 CALCRL CCL24 CD55 CDH26 CHN1 CLEC7A CLIP3 COL1A2 CORIN CST7 CXCL16 CYTIP DAPP1 DCHS1 DDIAS DLG5 DLGAP5 DNAJC12 E2F8 EDA2R EGLN3 FBN1 FRK GEM GPC3 GPR157 GPX3 ICAM1 IFI44L IL1R2 IL4I1 INSIG1 IRF7 LY6E MAEL MICALL2 MMP11 MX1 MX2 NABP1 NMI OAS2 OR52N2 PDZD2 PIM2 PLCE1 PTPRM RAB5A RAB7B RARRES1 RHPN2 SAMD9 SELPLG SLC16A4 SP110 SPRR4 SQSTM1 STAT1 STAT2 TACSTD2 TLR10 TNFAIP3 TNFSF10 TRPC5OS XAF1 ZNF391 ZNF697

Column: pnas.2422236122.sd01.xlsx-cDC1_Bulk-Unnamed_9
Genes (260): ABCA6 ABCA7 ABRACL ACTBL2 ADGRV1 ADSS2 APMAP APOBEC3A APOBEC3G ARHGAP24 ARHGAP28 ARHGEF3 ARID2 ARMC9 ATP2B1 AXL B2M BATF3 BHLHE40 BLTP2 BMPR1A BST2 BTN2A2 C10orf105 CA6 CADM1 CALCRL CASP2 CCL24 CD1A CD1C CD38 CD84 CD9 CDK2AP2 CEP15 CEP55 CLDN23 CLEC7A CLSTN2 CMTM6 COASY COL4A4 COMMD8 CORIN COX5A CPTP CPVL CSF2RA CUL1 CWF19L2 CXCL16 CYB5D1 DAAM1 DAPP1 DDIT3 DDX3X DDX56 DIPK2A DLG5 DLGAP5 DNAJC16 DORIP1 DPY19L2 DSE EEF2 EGLN3 EHD4 EIF2AK2 EIF3L EIF4B EMC9 EPSTI1 ERH ERLIN2 EXO1 FBN1 FCER1A FCGR2B FERMT3 FRK FRMD4B FUOM GANAB GASK1A GLRX GLRX5 GPR34 GSTK1 GTF2A2 GTF3C4 H3-3B HERC5 HERC6 HERPUD2 HESX1 HIC2 HLA-DOA HLA-DQA1 HPS4 HPSE2 HSPA1L HYOU1 IFI16 IFI27 IFI35 IFI44 IFI44L IFI6 IFITM1 IFITM2 IFITM3 IFT80 INKA2 INO80D IRF1 IRF6 IRF7 IRF8 IRF9 ISG15 ISG20 KCNJ15 KLF10 L3MBTL1 LAP3 LGALS3BP LIPT2 LSM14A LY6E MED11 MED18 MEF2C METTL5 MICALL2 MIGA1 MILR1 MMD MNDA MRPL1 MRPL20 MRPS7 MX1 MX2 MYD88 NANP NAPA NAPEPLD NDUFAF3 NETO2 NMI NT5C3A NT5DC3 OAS1 OAS2 OAS3 PACRGL PAN3 PARM1 PARP9 PARVB PBX1 PDCL3 PHB1 PKIB PKP2 PLAC8 PLCD1 PLCE1 PLEKHM3 PNMA1 POLR2A POLR3F POP5 PPA1 PPM1H PPP1R10 PPWD1 PRX PSMA2 PSMA7 PSMB10 PSMB3 PSMB9 PSME1 PSME2 PTPRM PYCARD RAB14 RAN RARRES1 RASSF2 RBM23 RBPJ RHPN2 RNASE6 RSAD2 RUFY4 RXYLT1 S100A11 SAMD9 SAMD9L SAP18 SEH1L SELENBP1 SELENOK SEMA4F SERINC3 SERPING1 SERTAD2 SGMS2 SIGLEC1 SLC31A2 SLC44A1 SLC8B1 SOCS5 SP110 SPTY2D1 SRP14 SRSF5 SRSF7 SSB STAT1 STAT2 STK35 SUB1 TACSTD2 TAP1 TGOLN2 THAP9 TIMM9 TMEM273 TNFSF10 TNFSF13B TPCN1 TRABD2A TRIM39 TRIP11 TUBA1B U2SURP UBE2L6 UIMC1 USP18 VAMP5 WBP1L WDR91 XAF1 XYLB ZBTB38 ZCCHC14 ZCCHC7 ZDHHC8 ZKSCAN5 ZNF22 ZNF234 ZNF267 ZNF345 ZNF391 ZNF641 ZNF83

Column: pnas.2422236122.sd01.xlsx-cDC1_Bulk-Unnamed_17
Genes (205): ABCA13 ABCA6 ABHD10 ABRACL ACHE ACTBL2 ADAMTS5 ADGRV1 AKIRIN2 ARF1 ARHGAP28 ARID5B ARL5B ATF3 ATP1B1 ATP2B1 BAK1 BATF3 BCL2A1 BHLHE40 BID BIRC3 BMPR1A BRIX1 BTG2 C1GALT1C1 CA6 CALCRL CALHM2 CALM2 CCL3 CCL3L3 CCL4L1 CD274 CD53 CD55 CD83 CDKN1A CDNF CEP55 CES3 CHMP1B CIMIP2A CLDN23 CLEC10A CLEC7A CMTM6 COL1A2 COPB2 CORIN COXFA4L3 CREM CRIP3 CSNK1D CSRNP1 CST7 CXCL10 CXCL16 CXCL8 CYRIA CYTIP DAPP1 DDX3X DIP2C DLG5 DNAJC12 DOCK4 DUSP10 EDA2R EIF2B2 ETV3 ETV6 FAM53C FBN1 FBXO38 FCER1A FCGR2A FGL2 FOSB FOSL2 FUOM G0S2 GASK1A GLRX GLYATL2 GPR132 GPR157 GPR183 GPX3 GSTA4 GTF2B HAS1 HAVCR2 HERC4 ICAM1 IER2 IFI30 IFT80 IL10 IL10RA IL1A IL1B IL1R1 IL1R2 IL1RN IL4I1 IL7 INO80D INSIG1 IRAK2 JMJD1C KCTD12 KDM6B KIF2C KLF6 LOXL2 MAFF MAP3K9 MAP4K5 MED11 MEF2C MGAT1 MICALL2 MRPL1 NABP1 NAMPT NDEL1 NFE2L2 NFKBIA NFKBID NFKBIZ NINJ1 NR3C2 NR4A1 NR4A2 NUAK2 OR52N2 PAN3 PBX1 PFKFB3 PHACTR1 PIGV PIK3R5 PIM2 PLAUR PLCE1 PNMA1 POLA2 POLD4 POP5 PPP1R10 PPP1R15A PPP1R15B PRX PSMB8 PTGER4 RAB11FIP1 RAB5A RAB7B RABGEF1 RARRES1 RASGEF1B RASSF5 REL RGS13 RHPN2 RILPL2 RIOK3 RND1 RNF144B RNF149 RRAD RRN3 RSRC2 SAT1 SDC3 SERTAD1 SGK1 SLC1A5 SLC2A3 SPIB SPRR4 SQSTM1 SRSF6 STX11 TACSTD2 TBC1D4 TIMP1 TLR10 TMEM42 TNF TNFAIP3 TRAF3IP3 TUBB4B TXNIP UBE2B ULBP2 UPF2 VDR WDR91 ZC3H12A ZC3HAV1 ZNF22 ZNF391 ZNFX1

Column: pnas.2422236122.sd01.xlsx-cDC1_Bulk-Unnamed_25
Genes (192): ABHD5 ABO ABRACL ACTBL2 ADAMTS5 ANKRD22 APMAP AQP3 ARHGAP28 ARID5B ATF3 ATP2B1 AVL9 BCL2A1 BEND5 BIRC3 BRF1 BRIX1 BTBD10 BTG2 C9orf72 CA6 CALCRL CALHM2 CCL3 CCL4 CCL4L1 CD274 CD53 CD55 CD83 CD86 CDK2AP2 CDKN1A CEP55 CES3 CLEC7A CMTM6 CNOT9 CNRIP1 COASY COL1A2 COPS7A CORIN CST7 CXCL16 CYTIP DAPP1 DDX3X DIPK2A DNAJC12 DZIP1L E2F8 EIF2B2 ETV3 ETV6 FAM151B FAM53C FBN1 FCER1A FGF9 FNDC9 FOSL2 GAREM1 GLRX GLYATL2 GOLT1B GPR132 GPR157 GPR65 GPX3 GTF2B H1-0 HIVEP2 HOPX ICAM1 IFITM1 IFNGR1 IFT80 IL10 IL16 IL1B IL1R2 IL4I1 INSIG1 INTU IRAK2 IRF6 IRF8 IST1 JMY KCNJ15 KCTD12 KDM6B MAFF MAP3K9 MAP4K5 MED11 MEF2C METTL5 MGAT1 MGST2 MICALL2 MMP11 MYBL1 NABP1 NDEL1 NFE2L2 NFKBIA NFKBID NFKBIZ NOL7 NR4A1 OGT OR52N2 PAN3 PAPSS2 PDE4A PDZD2 PEG3 PFKFB3 PHACTR1 PIK3R5 PIM2 PLAUR PLEKHG1 PLEKHN1 PPIC PPP1R10 PPP1R15A PSMB8 PSMB9 PTGER4 PTPRE PYCARD RAB30 RAB5A RAB7B RABGEF1 RADX RARRES1 RASGEF1B RASSF5 RBM39 RBPJ REL RILPL2 RND1 RNF144B RNF149 RPE RUBCNL SAT1 SGCA SGK1 SLC1A5 SLC2A3 SMARCA1 SNX2 SPRR4 SQSTM1 SRC SRSF6 SSH2 ST8SIA4 SUSD6 TACSTD2 TBC1D23 THYN1 TLR10 TMEM165 TMEM39A TMEM87A TNF TNFAIP3 TOB1 TOB2 TRIM59 TRPC5OS TTK TUBB4B TXNIP VDR WDR91 WSB1 ZC3H12A ZDHHC17 ZNF22 ZNF229 ZNF391 ZNF566 ZNF697

Column: pnas.2422236122.sd01.xlsx-cDC2_bulk-Unnamed_1
Genes (180): ABRACL ADD2 AKAP11 APOL6 AQP9 ARHGAP5 ARHGEF3 ARL5B ARL8B ASTL ATP1B1 ATP2B1 BIN2 BST2 BTBD10 BTG2 C2orf69 C5AR1 CALCRL CASP1 CASP5 CBR1 CCL22 CCND2 CCR7 CD36 CD5 CD55 CD79B CD83 CD86 CDKN1A CEMIP2 CFD CHMP1B CLEC7A CMKLR1 COG4 COXFA4L3 CREM CSF2RA CST7 CTSC CXCL16 CYBA CYBB CYTIP DAPP1 DCAF1 DCP1A DDHD1 DENND4A DTX3L E2F7 EDEM1 EIF2AK2 EMG1 ETV3 ETV6 FBN2 FCF1 FCGR3B FOLR3 FOSB GBP1 GCC2 GGCX GIMAP2 GIMAP4 GLRX GNA13 GZMB HAS1 HIF1A HRH2 HSPA1L HTATIP2 HVCN1 ICAM1 ID2 IFI44L IFI6 IFIT1 IFIT2 IFIT3 IFIT5 IFITM1 IFITM2 IFITM3 IFNLR1 IGSF6 IL1B IL1R1 IL1R2 IL23A IL4I1 INSIG1 IRAK2 IRF2 ISG15 ITLN1 JARID2 JOSD1 JPT1 KDM1B KDM6B KIF23 KIF2C KLF6 LAMB3 LY6E LYPD2 MAFF MAT2A MCTS1 MPLKIP MPV17 MUC13 MX1 MX2 NABP1 NDEL1 NFKB1 NFKBID NLRP3 NR4A1 NR4A2 NR4A3 NUP98 OAS1 OAS2 OAS3 OASL PHACTR1 PLAC8 PPP1R17 PRR13 PSMB8 PSMB9 PYCARD RAB30 RAB7B RAB8B RASSF5 RBPJ REL RIPOR2 RNASE2 ROR1 S100A9 S1PR3 SASH1 SATB1 SGK1 SHISA5 SLC2A3 SLC38A2 SMPDL3A SPIB SPRY2 SQSTM1 STAT1 STX11 SUPT6H SYAP1 TIPARP TIPE3 TMTC1 TNFAIP3 TNFRSF10B TNFSF10 TSEN34 TXNIP UBD USP51 XAF1 ZNF366 ZNF672 ZNF74 ZUP1

Column: pnas.2422236122.sd01.xlsx-cDC2_bulk-Unnamed_9
Genes (416): ABCC2 ABRACL ACTMAP ADAM15 AIMP1 AKAP11 ALS2 ANXA2 AP1G1 APH1B APLF APMAP APOBEC3A APOBEC3G APOL6 ARF3 ARHGAP15 ARHGEF3 ARID2 ARL4A ARRDC4 ASMTL ATP1A1 ATP2B1 ATP6V1B2 ATP6V1F B2M B3GALNT2 BBLN BHLHE40 BLVRA BST2 BUD31 C11orf58 C19orf53 CACUL1 CAD CALCRL CALU CAMSAP2 CAPN2 CARD16 CASP1 CASP5 CBR1 CBX6 CCDC117 CCL2 CCR1 CCR6 CD300LB CD4 CD44 CD79A CDC50A CFL2 CHD4 CHMP5 CHMP7 CHRNA6 CIMAP1B CKS2 CLEC17A CLEC2B CLEC4C CLTC CMKLR1 CMTM6 CNEP1R1 CNTLN COBLL1 COMMD1 CPVL CRKL CS CSF2RA CSTB CUL1 CWC15 CXCR1 CYBA CYSTM1 DAPP1 DCAF1 DCLRE1B DDB1 DDIT3 DDX3X DDX60 DDX60L DHX58 DIPK2A DIS3L DRAP1 DSG2 DSTYK DTX3L DUSP23 DYM EAF2 EEF2 EHD4 EIF2AK2 EIF3F EIF3L EIF4B EIF4H EIF5 ELOVL5 EMC9 EMG1 EML3 ENTPD4 EPSTI1 ERP44 ETV7 EXO1 FBN2 FBXO21 FBXO30 FBXO36 FIRRM FOSL1 FRMD8 FURIN FYB1 GALC GALNT2 GANAB GATM GBP1 GBP2 GCC1 GIMAP2 GIMAP4 GLRX GMPR GNA12 GNAI1 GNPAT GPAA1 GPN1 GSTO1 H1-0 H1-2 HAPLN3 HBS1L HDAC1 HDAC3 HEATR5B HERC5 HES1 HGSNAT HIPK3 HLA-A HLA-DOA HLA-F HMGN4 HSPA1L ICAM3 ID2 IFFO2 IFI16 IFI27 IFI30 IFI35 IFI44 IFI44L IFI6 IFIH1 IFIT1 IFIT2 IFIT3 IFITM1 IFITM2 IFITM3 IFT172 IGSF6 IL1R2 IL20 IL36R IMPDH2 INIP IPO5 IRF7 IRF9 ISG15 ISG20 ITM2C KBTBD7 KDM5A KIF1C KLF10 KLF6 KLHDC3 LAP3 LCMT2 LCP2 LGALS1 LGALS3BP LGALS9 LILRB4 LMNA LPL LRP11 LY6E LY96 MALSU1 MAP3K8 MILR1 MLEC MNDA MOV10 MRC1 MRPS11 MRPS14 MRPS18B MRPS23 MTMR10 MX1 MX2 MXD1 MYCL MYD88 MYL6 MYO7B NAGK NAPA NCAPH2 NDC1 NDUFB7 NEMF NEXN NF2 NIFK NMI NOPCHAP1 NT5C3A NXT1 OAS1 OAS2 OAS3 OASL OAZ2 OSER1 OSM OTOF PABPC1 PABPC3 PAK1 PAK6 PARG PARP14 PARP9 PCBP1 PCBP2 PCYOX1 PDCD1LG2 PHF11 PHF13 PKP2 PLAC8 PLAG1 PLEKHB2 PLSCR1 PNRC1 POLR2B POMK POMP PPM1F PPP1R10 PRKAR1A PRKAR1B PRKAR2A PRKCA PRR13 PSEN1 PSMA4 PSMA6 PSMA7 PSMB10 PSMB3 PSMB8 PSMB9 PSME1 PSME2 PSME3 PTAFR PTDSS1 PYCARD QSOX1 RAB20 RAB3GAP2 RABGAP1L RABL3 RASSF2 RBPJ REPS2 RGS10 RIGI RINT1 RNASE2 RNASEH1 RNF144B RNF213 RNF4 RPE RPH3A RPL22L1 RPL3 RSAD2 RSRC1 RTL6 S100A10 S100A4 S100A9 S1PR3 SAMD9 SAMD9L SAP18 SCAND1 SCO2 SCRN1 SEC24C SELENBP1 SELENOK SERPING1 SGMS2 SHISA5 SHTN1 SIGLEC1 SIN3A SIRPA SLC16A6 SLC25A3 SLC25A5 SLC31A2 SLC35B2 SLC38A1 SLC46A2 SLC4A7 SMIM15 SNAI1 SNRPC SNX2 SORL1 SP110 SP140L SPARC SPATS2L SPRING1 SPTLC2 SRP14 SRSF1 SRSF5 SS18L2 SSB ST3GAL1 STAP1 STARD7 STAT1 STAT2 STMN1 STOM STON2 STRAP STX8 SUMF2 TAP1 TBC1D4 TBL1XR1 TFEC TFRC TGIF1 THOC7 THYN1 TLR7 TM9SF2 TMEM150A TMEM229B TMEM39A TNFRSF10D TNFSF10 TNFSF14 TRAF3IP3 TREX1 TRIM22 TRIT1 TUBA1B U2SURP UBE2L6 UBE3A UBE4B USP15 USP18 USP46 USP51 VAMP8 VOPP1 VRK2 VSIG4 WASF2 WBP1L WLS XAF1 XPNPEP2 ZBP1 ZBTB16 ZFP69B ZNF366 ZNF436 ZNF473 ZNF627 ZNF662 ZNF701 ZNF711

Column: pnas.2422236122.sd01.xlsx-cDC2_bulk-Unnamed_17
Genes (249): ABRACL ADIPOR1 AHR AKAP11 AKAP13 AKIRIN2 AP1S3 AQP9 ARHGAP9 ARID5B ARL5B ARL8B ASTL ATF3 ATF4 ATP1B1 ATP2B1 B4GALT1 BATF3 BCL2A1 BCL2L14 BEST1 BID BIRC3 BLNK BRD2 BTG2 BTG3 CACUL1 CALCRL CASP1 CCND3 CCR2 CCR7 CD2 CD300C CD33 CD36 CD5 CD55 CD83 CD86 CDC42EP3 CDKN1A CEMIP2 CFAP91 CHEK2 CHMP1B CHRNA6 CHRNE CLEC7A CLMB CMKLR1 CMTM6 COG4 CORO1C COXFA4L3 CREM CSF2RA CSNK1D CSRNP1 CST7 CXCL16 CXCL2 CXCL8 CXCR1 CYRIA CYTIP DAPP1 DDX24 DDX3X DDX59 DLC1 DSG2 DUSP10 DUSP2 DUSP23 ECI2 EGLN3 ELF1 ETF1 ETNK1 ETV3 ETV6 EXO1 EZR F13A1 FAM20A FAM53C FBN2 FNIP1 FOLR3 FOSB FTH1 G3BP2 GALNT3 GEM GIMAP4 GIMAP8 GK GLRX GORAB GPR132 GPR137B GPR157 GPR183 GPR65 GTF2B HAS1 HAUS8 HEXIM1 HIF1A HRH2 HSPA1L HVCN1 ICAM1 IFNLR1 IGSF6 IL1B IL1R2 IL1RN IL20 IL4I1 INSIG1 IRAK2 JARID2 JCHAIN KCND1 KDM6B KIF23 KLF6 LAT2 LILRA1 LITAF LMNA LPL LRRC40 MAFF MAP2K3 MAP2K6 MERTK MPLKIP MPV17 MRPL34 MRPS11 MRPS23 NABP1 NAMPT NDEL1 NDUFA8 NFE2L2 NFKBIA NFKBID NFKBIZ NLRP3 NR4A1 NR4A2 NR4A3 NRBF2 NUDCD1 NUP98 OAS1 P2RY10 PCF11 PFKFB3 PHACTR1 PIKFYVE PIM2 PLAUR PLEK POLD4 PPIF PPM1D PPP1R10 PPP1R15A PPP2R3B PRDM1 PRR13 PTGER4 RAB5A RAB7B RAB8B RALA RASGEF1B RASSF5 RCBTB2 REL RILPL2 RIOK1 RNASE2 RNF144B RNF149 RNF4 RPE RSRC2 S100A9 S1PR3 SACK1D SAMSN1 SASH1 SATB1 SDC2 SGK1 SLC20A1 SLC2A3 SLC38A2 SLC40A1 SMPDL3A SNX7 SNX8 SNX9 SOCS3 SPAG8 SPIB SQSTM1 ST3GAL1 ST8SIA4 STX11 SYAP1 TANK TGFBR1 TIMMDC1 TIPARP TIPE2 TLR8 TMEM165 TMEM170A TNFAIP3 TNFRSF10B TRAF3IP3 TUBB4B TXNIP UBC USP36 USP6NL VDR WDR77 WSB1 ZGRF1 ZNF292 ZNF32 ZNF331 ZNF366 ZNF410 ZNF627 ZNF672 ZNF74 ZNF93 ZUP1

Column: pnas.2422236122.sd01.xlsx-cDC2_bulk-Unnamed_25
Genes (205): AP1G1 AQP9 ARHGAP5 ARHGAP9 ARID5B ARL5B ARL8B ARMCX3 ATF1 ATF3 ATP1B1 ATP1B3 B4GALT1 BCL2L14 BID BIRC3 BLNK BRD2 BRIX1 BTG2 BTLA C3AR1 CACUL1 CALCRL CASP1 CASP5 CCL3 CCL3L3 CCL4 CCR2 CCR7 CD2AP CD300C CD33 CD5 CD55 CD79B CD83 CD86 CD8A CDKN1A CDKN1C CGGBP1 CLEC7A CLMB CMKLR1 CMTM6 COXFA4L3 CREM CSF2RA CSNK1D CST7 CWC22 CXCL16 CXCL8 CYRIA CYTIP DAB2 DAPP1 DDX3X DIPK2A DLC1 DUSP10 EGLN3 EGR1 EGR2 EGR3 ELF1 ESPL1 ETNK1 ETV6 EXT1 FAM53C FBN2 FCGR3B FNIP1 GALNT3 GEM GK GLRX GNA13 GOLT1B GPR157 GPR35 HAS1 HIF1A HRH2 HSPH1 ICAM1 IGSF6 IL1B IL1R2 IL1RN IL4I1 INSIG1 IRAK2 IST1 IVNS1ABP KDM6B KLF6 LAMP3 LAT2 LPL MAFF MAP2K6 MEF2C MFF MGAT1 MILR1 MNDA MRPS23 MUC13 NABP1 NAMPT NDEL1 NFE2L2 NFKBIA NFKBID NLRP3 NR4A2 NR4A3 NRBF2 NRIP3 OAS1 OLFML2B OLR1 P2RY10 PARP11 PDE7A PHACTR1 PHLDA1 PIM2 PIP5K1A PLAG1 PLEK PPIF PPP1R10 PRDM1 PTGER4 PTPN1 PYCARD RAB7B RAB8B RABAC1 RAMP1 RASSF5 RBM12 RCBTB2 REL RILPL2 RNF144B RNF149 RPE S1PR3 SACK1D SAMSN1 SATB1 SDE2 SENP8 SERINC1 SERINC5 SERTAD1 SGK1 SHTN1 SIN3A SLC16A1 SLC25A44 SLC2A3 SLC35A1 SLC38A2 SLC40A1 SMPDL3A SNX7 SPARC SPIB SQSTM1 SRSF5 ST3GAL1 ST8SIA4 SYAP1 TAGAP THOC7 TMEM154 TMEM39A TMEM42 TMEM87A TNF TNFAIP3 TNFRSF10B TRAF3IP3 UBE2B UGDH VDR WBP1L WLS WSB1 YIPF4 ZCCHC7 ZDHHC16 ZNF366 ZNF530 ZNF627 ZNF93 ZNFX1 ZRANB2

Column: pnas.2422236122.sd01.xlsx-DC3_bulk-Unnamed_1
Genes (278): ABI3 ABRACL ACSL1 AGL AKIRIN1 ALDH1A1 ALG2 ANKRD22 AP1S3 APOL6 ARHGAP27 ARHGAP9 ARL5B ARMCX3 ARRDC3 ATP1B1 ATP1B3 ATP2B1 AZIN1 BACH1 BAG2 BAIAP2 BCAS2 BLVRA BLVRB BMAL1 BRIX1 BST2 BTG2 BTLA C3AR1 C5orf34 CA2 CACUL1 CASP1 CBR1 CCL22 CCL24 CCL4 CCND2 CCND3 CCR7 CD109 CD300LF CD5 CD55 CD83 CD86 CDC42BPA CDKN1A CENPF CENPO CERK CFD CLEC7A CMBL CMPK2 CMTM6 CNOT9 CNP COG3 COQ5 COQ9 CSF2RA CSNK1D CXCL16 CXCR3 CYBA CYBC1 CYTIP DAPP1 DDX10 DDX24 DDX3X DDX5 DHX15 DIP2B DUSP2 DUSP4 DYNLT1 EDEM2 EGR2 EGR3 EMG1 EMP1 EPHX2 ETF1 ETS1 ETV3 FAM177A1 FANCF FASTK FIG4 FSTL1 GBP4 GEM GFI1B GGCX GIMAP7 GIMAP8 GK GLRX GMEB1 GNA15 GNL2 GPAT4 GPBAR1 GPR157 GPX3 GSTO1 GTF2B HAPSTR1 HAS1 HBP1 HCAR2 HELZ2 HERC5 HK3 HTATIP2 ICAM1 ID2 IFI35 IFI44 IFI44L IFI6 IFIT1 IFIT2 IFIT3 IFIT5 IFITM1 IFITM2 IFITM3 IKZF2 IL1B IL1R2 IL1RN IL4I1 INSIG1 IRAK2 IRF2BPL IRF7 IRS2 ISCA2 ISG15 IST1 IVNS1ABP JARID2 KLHL12 KPNA2 LILRA1 LMNA LY6E MAFF MAP2K3 MAT2A MDM2 METTL23 MFSD2A MITF MNDA MRPL28 MTMR10 MX1 MX2 MYO1D NAB1 NABP1 NAGK NCAPH2 NCDN NCF1 NCR3LG1 NDEL1 NFE2L2 NLRP3 NME7 NR4A1 NR4A2 NSUN5 NUDT18 NUP88 NUP98 OAS1 OAS2 OAS3 OASL OLR1 OMA1 OTUD1 PAN3 PARP12 PARP9 PEAK3 PELI2 PGM2L1 PHACTR1 PHLDA1 PIM2 PLAC8 PLAG1 PLEK PP2D1 PPIF PPP1R15B PRKCH PSMB8 PSMB9 PSME2 PYCARD RAB5A RAB8B RABGAP1L RASGEF1B RBPJ REL RGCC RGS19 RHOB RIPOR2 RRN3 RSAD2 S100A4 S100A9 SAMD4A SAMSN1 SCN9A SCO2 SELENOW SENP5 SERPING1 SERTAD1 SH3BGRL2 SHISA5 SKIL SLC11A2 SLC2A3 SLC38A2 SLC47A1 SLFN5 SMARCAL1 SNX2 SP110 SPIB SPTY2D1 SQSTM1 ST6GAL1 STAT1 STAT2 STK32B STK38L SWAP70 TAFA2 TARBP1 TASL TIPARP TMEM52B TNFRSF10B TNFRSF10D TNFRSF9 TNFSF10 TOB2 TOP2A TRAF1 TREX1 TRIM14 TRIM21 TXNIP UAP1 UBE2L6 VSIR WTAP XAF1 ZC3H12C ZFP36L2 ZNF124 ZNF281 ZNF491 ZNF850

Column: pnas.2422236122.sd01.xlsx-DC3_bulk-Unnamed_9
Genes (745): ABHD15 ABHD2 ABRACL ACKR3 ADAM15 ADAM19 ADAM8 ADGRG5 ADPRM AEBP1 AGL AHNAK AKR1B1 ALDH1A1 ALDH2 ALDH5A1 ALOX15B ALOX5AP AMFR AMIGO3 ANKH ANKRD22 ANKRD52 AP1B1 APBA1 APMAP APOBEC3A APOBEC3D APOBEC3G APOL6 APP AQP3 ARHGAP31 ARHGAP35 ARHGAP9 ATP11A ATP1A1 ATP6V0A1 ATP6V1B2 ATP6V1G1 AXL B2M BAG2 BAG6 BAIAP2 BCL11A BCL2A1 BLK BLNK BLVRA BLVRB BMP2 BST1 BST2 BTG2 BTN3A3 C12orf75 C1QB C2 CACUL1 CALHM6 CALM1 CALU CAMK2D CAMSAP1 CAPZA2 CARD11 CASP1 CBL CBR1 CBX6 CCDC186 CCDC50 CCDC90B CCL2 CCL24 CCNY CCR1 CD2AP CD300A CD300C CDC40 CDC42BPA CDC42EP2 CDH17 CDK2AP2 CELF1 CES1 CFP CHD3 CHD4 CHMP5 CIAO2A CIAO3 CIPC CKS2 CLEC17A CLEC4C CLIC3 CLINT1 CLTC CMBL CMKLR1 CMPK2 CMTM6 CNIH4 CNP COA1 COBLL1 COL24A1 COQ9 CPED1 CPVL CRACR2A CRYM CS CSF2RA CSF3R CTSB CTSC CTSD CTTNBP2 CUEDC1 CUL1 CUL4B CUX2 CXCL16 CXCL3 CXCL8 CXCR3 CXCR4 CXCR5 CYB561A3 CYB561D1 CYBA CYBB CYP2S1 CYSLTR1 CYSTM1 CYTH1 CYTH2 CYYR1 DAB2 DAPP1 DCAF1 DCTN2 DDIT3 DDX3X DDX3Y DDX60 DDX60L DERL3 DGKD DHRS7 DHX15 DHX58 DIAPH1 DNAJC11 DNASE2 DPPA4 DRAP1 DSN1 DTX3L DUSP5 EEF1G EEF2 EGLN3 EIF2AK2 EIF2AK4 EIF3A EIF3D EIF3F EIF3L EIF4B ELF3 EMC9 EMG1 ENDOV ENOPH1 EPHA2 EPHB1 EPHX2 EPS8L2 EPSTI1 ERH ERP29 ETS1 EVA1C EXOSC1 EXT1 FAM169A FAM234A FAM91A1 FASTK FBLN2 FBXL5 FCER1G FCER2 FCGR1A FCN1 FHIP1A FILIP1L FLNB FLOT2 FOS FPR2 FSTL1 G3BP2 GAPT GAS7 GATAD2B GBP1 GBP4 GBP5 GET3 GFRA2 GHRL GIMAP2 GIMAP4 GLCE GLG1 GLMP GLRX GMPR GNGT2 GPAT4 GPBAR1 GPM6B GPR157 GSTO1 GTF3C2 GTPBP10 GUCY1A1 GUCY1B1 GZMB H1-0 H2AC6 H2BC18 H3C1 HADHA HBS1L HDAC1 HDAC4 HELZ2 HERC2 HERC5 HERC6 HGSNAT HIGD1A HIPK2 HLA-A HLA-B HLA-C HLA-DOA HLA-DOB HLA-DPB1 HLA-DQB1 HLA-F HMBOX1 HMGN4 HOXA5 HPSE HS3ST3B1 HTR7 HTRA1 HVCN1 ICAM3 IDH3A IER2 IFI16 IFI27 IFI35 IFI44 IFI44L IFI6 IFIH1 IFIT1 IFIT2 IFIT3 IFIT5 IFITM1 IFITM2 IFITM3 IFT22 IGFBP3 IGHMBP2 IGLL5 IL10RA IL1B IL1R1 IL1R2 IL27RA IL3RA IL6R ILF3 IMPDH1 IMPDH2 INPP5F INPPL1 INSR IPO5 IRF2BP2 IRF4 IRF7 IRF8 IRF9 ISCA2 ISG15 ISG20 ITGA4 ITGAX ITGB5 ITM2C ITSN1 IVNS1ABP JADE2 JCHAIN KAT5 KCNK10 KCNK6 KCTD20 KCTD6 KDM3B KIF1B KIF3B KIRREL3 KLF10 KLHDC7B KLHL12 KLHL21 KLHL33 KRT5 LAIR1 LAMP3 LAMP5 LAP3 LEKR1 LEPROTL1 LGALS3BP LGALS9 LILRA4 LIMCH1 LIME1 LMAN1 LMNA LRP1 LRP1B LRRC57 LRRTM2 LSP1 LTB LTO1 LY6E MAP1A MAP2K6 MAP3K5 MAP3K8 MAP4K5 MBOAT2 MCM3AP METTL23 MFHAS1 MFNG MICAL2 MICU1 MIIP MILR1 MITF MLLT6 MMP11 MNDA MOV10 MPIG6B MRC1 MRPL16 MRPL24 MRPL34 MRPL37 MRPL40 MRPS15 MRPS18B MRPS18C MRPS30 MRPS7 MT2A MTHFD1 MTSS1 MX1 MX2 MYBL2 MYD88 MYL12A MYL12B MYO5A MYRF MZB1 NAGK NCAPH2 NCF1 NDST1 NDUFA9 NDUFAF3 NDUFS7 NEDD4L NEK8 NEXN NF2 NFAM1 NFU1 NHS NIBAN3 NIPBL NLRP12 NLRP7 NMI NOP53 NOPCHAP1 NPC1 NPC2 NQO1 NR6A1 NREP NRP1 NSD1 NSD3 NSUN5 NT5C3A NUCB2 NUDT18 OAS1 OAS2 OAS3 OASL OFD1 OGFOD1 OMA1 ORAI2 OSM OTUD1 OXER1 P2RY13 PABPC1 PABPC4 PACC1 PACS1 PACSIN1 PALLD PAM PAN3 PARP11 PARP12 PARP14 PARP9 PDCD1 PDK3 PELI2 PFKFB2 PGAP1 PGM1 PGM2L1 PGS1 PHB1 PHEX PHF11 PHF14 PHF20 PIK3R4 PITHD1 PITPNB PLA2G4C PLAAT3 PLAAT4 PLAC8 PLAG1 PLD2 PLD4 PLP2 PLS1 PLSCR1 PLVAP PLXNA4 PNOC PNPLA6 POLR2A POLR2B POMP POP5 POR PPFIBP2 PPIB PPM1F PPM1J PPM1K PPP1R14B PPP3CA PPP4R3B PRDM15 PREX1 PRKCH PRKCSH PRMT6 PRR13 PRXL2A PRXL2B PSMA2 PSMA3 PSMA4 PSMA6 PSMA7 PSMB10 PSMB3 PSMB8 PSMB9 PSMD4 PSME1 PSME2 PTCRA PTDSS1 PTGDS PTGES3 PTK7 PTP4A1 PTPN6 PTPRCAP PTPRS PYCARD R3HDM1 RAB20 RABGAP1L RAD54L2 RAPGEF1 RASA3 RASD1 RASSF2 RBM8A RBMS3 RBPJ RCC1 RHEX RIF1 RMC1 RNASE2 RNASE3 RNASEH2B RNF144B RNF181 RNF24 RPAP1 RPL3 RPL4 RPL5 RPL6 RRAS RSAD2 RSL1D1 RTL6 RTN1 RTP4 RUBCNL RUNX2 RWDD1 RYR1 S100A8 S100A9 SAMD4A SAMD9 SAMD9L SAP18 SBNO1 SCAMP5 SCARA5 SCARB2 SCO2 SDF2L1 SDHAF3 SEC11C SEC14L1 SEC24C SEC61A1 SEL1L SELENOS SELL SEMA5A SERINC5 SERPINF1 SERPING1 SESTD1 SEZ6L SF3B6 SGPL1 SH3BGRL2 SH3BP4 SHISA5 SIGLEC1 SLA2 SLAMF7 SLC12A3 SLC12A7 SLC15A4 SLC19A1 SLC25A3 SLC25A6 SLC31A2 SLC35B4 SLC44A2 SLC47A1 SLC71A2 SMC6 SMG5 SMIM15 SMIM3 SMIM5 SMPD3 SNAI1 SNPH SNRPC SNX2 SNX22 SNX30 SOCS5 SOX4 SP110 SP140 SPCS1 SPON2 SQSTM1 SRP14 SRSF1 SS18L1 SSH2 SSR4 STAT1 STAT2 STEEP1 STMN1 STOM STRAP STX8 SULF2 SUMF1 SUSD1 SUSD6 SWAP70 SYNE2 TACO1 TAP1 TBC1D22A TBC1D31 TBC1D9 TCF4 TCL1A TCOF1 TEX2 TFCP2L1 TGOLN2 THBD THOC7 THUMPD3 TLR7 TLR9 TM7SF2 TMCO1 TMEM126B TMEM219 TMEM273 TMIGD2 TMPO TMT1B TNFAIP8 TNFRSF10B TNFRSF10D TNFSF10 TNFSF13B TNPO3 TNS1 TPCN1 TPM2 TPPP3 TRAF1 TRAF4 TRIM14 TRIM2 TRIM22 TRIM5 TRIM69 TSC22D1 TSNARE1 TSPAN13 TSPAN31 TSPAN4 TTC24 TTC39A TTN TXN UBE2L6 UCP2 UGCG UNC13B USP18 USP22 USP9X UXS1 VAMP5 VAMP8 VASH2 VCP VEGFB VENTX VGLL4 VIM VPS29 VPS4A VPS8 VRK2 VSIG4 WARS1 WASF1 WASF2 WASHC3 WDR91 XAF1 XYLT1 ZBP1 ZBTB35 ZBTB46 ZFAT ZFP30 ZFP36L1 ZFP36L2 ZFP37 ZFYVE1 ZNF180 ZNF22 ZNF335 ZNF469 ZNF557 ZNF570 ZNF625 ZNF641 ZNF664 ZNF711 ZNF850 ZNHIT3 ZRANB3 ZSCAN32

Column: pnas.2422236122.sd01.xlsx-DC3_bulk-Unnamed_17
Genes (584): ABCB8 ACSL1 ACTL6A ADAM9 ADGRG5 ADM AHRR AHSA1 AKAP12 AKAP8 AKIRIN1 AKIRIN2 AKT3 ALAS1 ANP32A ANTKMT AP1S3 APAF1 APOBEC3B APPBP2 ARHGAP9 ARID5B ARL5B ARL8B ARRDC3 ATF1 ATF3 ATF4 ATM ATP1B1 ATP1B3 ATP2B1 ATP6V1E2 ATP8B3 AZIN1 B3GNT5 B4GALT1 BAIAP2 BCL2A1 BCL2L11 BHLHE40 BID BIRC3 BLNK BLVRB BORCS5 BRD2 BRIX1 BRPF3 BTBD10 BTG2 BTG3 BTLA BUD13 C3AR1 C5orf34 C9orf72 CA2 CACUL1 CACYBP CALCRL CALM2 CBR1 CCDC163 CCDC47 CCL2 CCL22 CCL3 CCL3L3 CCL4 CCL4L1 CCND2 CCND3 CCNH CCNL1 CCR7 CCRL2 CD2 CD200 CD33 CD55 CD83 CD86 CDC42SE1 CDKN1A CDKN2B CEPT1 CERK CHD2 CHMP1B CIMIP2A CKS2 CLCF1 CLDN12 CLEC7A CLIC3 CMTM6 COBLL1 COQ9 COXFA4L3 CPED1 CPSF4 CREM CRIP2 CRIP3 CSF2RA CSNK1D CSNK1G3 CSRNP1 CST7 CTBP2 CWC15 CX3CR1 CXCL16 CXCL2 CXCL3 CXCL8 CXCR2 CYBA CYRIA CYTH1 CYTIP DAPP1 DAXX DCAF1 DCAF7 DDIAS DDX10 DDX3X DNAAF10 DNAJA1 DNAJB1 DNAJB14 DNAJC13 DNMBP DNMT1 DUSP10 DUSP2 DUSP23 DUSP4 DYNLT1 ECI2 EGR2 EGR3 EIF1 EIF1B EIF4EBP1 EIF4G2 ELF1 EMG1 EMP1 ENPP4 EPHB1 EPHX2 ERAL1 EREG ERF ETF1 ETFDH ETNK1 ETS1 ETV3 EXO1 FADD FAM177A1 FAM53C FASTK FBH1 FDX2 FFAR2 FGD6 FH FIG4 FLT1 FNIP1 FOSL1 FSTL1 FTH1 G3BP2 GABPB1 GAS2L3 GBP2 GCC1 GCC2 GEM GEMIN7 GET3 GFI1B GFOD1 GGCX GIMAP4 GIMAP7 GJB2 GK GLRX GMEB1 GNA12 GNA15 GNGT2 GOLT1B GOSR1 GPAT4 GPATCH3 GPBAR1 GPR132 GPR157 GPR65 GPX3 GRPEL2 GTF2B GZMB H1-4 HAS1 HAVCR2 HBP1 HCAR2 HCAR3 HECW2 HIF1A HIKESHI HIVEP1 HLA-E HMOX1 HNMT HPGD ICAM1 ID2 ID3 IDI1 IFIT5 IFNGR2 IFRD1 IFT46 IGLL5 IKZF1 IL1B IL1R1 IL1R2 IL1RN IL4I1 IL6ST INHBA INPP5F INSIG1 INTS4 IRAK2 IRF5 IRGQ IST1 IVNS1ABP JARID2 JCHAIN JMJD1C KBTBD8 KCNJ15 KCNJ2 KDM6B KIF23 KLF6 KLHL6 KPNA2 KRT5 KYNU LACTB LAMP3 LGMN LILRA4 LITAF LMNA LPCAT3 LRG1 LRRC32 LRRC40 LRRC57 LRRTM2 MAFB MAFF MALT1 MAP10 MAP1A MAP2K3 MAP3K5 MAPK1IP1L MAPK6 MAPK8 MARK3 MASTL MAT2A MATN2 MED13 MEPCE METTL23 MFSD2A MGAT1 MGST1 MICU1 MITF MLEC MNDA MOB3B MOB3C MON1A MRPL12 MRPL24 MRPL34 MRPL44 MRPS23 MRPS30 MRPS34 MRPS6 MSH2 MSR1 MTMR10 MYLIP MYRF MZB1 NAB1 NAB2 NABP1 NAMPT NCDN NCF1 NDEL1 NECAP1 NEDD1 NFE2L2 NFKBIB NFKBID NIBAN3 NINJ1 NLRP3 NME6 NME7 NR1H2 NR4A1 NR4A2 NR4A3 NRBF2 NSD1 NSUN5 NUDT18 NUP62 NUP98 OBI1 OGFOD1 OLR1 OMA1 OPRL1 OSER1 OTUD1 OXLD1 P2RY10 P2RY2 PACSIN1 PADI4 PAN3 PDE4A PEAK1 PEAK3 PHACTR1 PHF14 PHF20 PHLDA1 PHLDA2 PI4KB PIK3R5 PIM2 PIM3 PIP5K1A PLAG1 PLAUR PLEK PLEKHO2 PLIN2 PM20D2 PMAIP1 PNRC2 POP5 PPIF PPIL3 PPIL4 PPIP5K2 PPP1CC PPP1R10 PPP1R15A PPP1R15B PPP1R21 PPP2CA PRAM1 PRDM1 PRDM8 PREPL PRKCD PRMT9 PRPSAP1 PSEN1 PTCRA PTGDS PTGER4 PTK2 PTPDC1 PTPN1 PTPN22 PTPN6 PTPRE PTPRS PXDC1 PYCARD RAB1A RAB3A RAB3D RAB7B RAB8B RABGEF1 RALA RAPGEF1 RASGEF1B RASSF5 RBBP8 RBBP9 RBM22 RCSD1 REL RFNG RGCC RGL1 RGS14 RGS19 RHOB RIPK2 RIT1 RNASE2 RNF144B RNF149 RNF41 RPP40 RPS6KA1 RRAD RRAS RRN3 RSRP1 S100A9 SAMHD1 SAMSN1 SAR1A SAT1 SATB1 SCD5 SDC2 SDC4 SDCBP SDF2L1 SDHAF3 SEC23B SELENOK SEPSECS SERINC1 SERINC5 SERTAD1 SGK1 SGMS2 SH3BP1 SIGMAR1 SIN3A SIPA1L1 SKIL SLC12A2 SLC20A1 SLC25A44 SLC2A3 SLC35A1 SLC38A2 SLC3A1 SLC3A2 SLC44A1 SLC7A11 SLC9A8 SLU7 SMARCAL1 SMPD3 SNX1 SNX2 SNX8 SNX9 SOD2 SPAG5 SPAG9 SPECC1 SPIB SPTY2D1 SQSTM1 SRC SRSF2 ST3GAL1 ST3GAL6 ST6GAL1 STARD4 STEAP4 STING1 STK36 STT3A STX11 STX18 STYXL1 SUCLA2 SWAP70 SYAP1 TAFA2 TANGO6 TANK TASL TBC1D23 TBC1D31 TBCK TCL1A TCN2 TDRD7 TET2 TICAM1 TIMM29 TIMP1 TIPE3 TLR2 TMBIM1 TMCO1 TMEM119 TMEM52B TMEM87A TMPO TNFAIP3 TNFAIP8 TNFRSF10B TNFSF18 TOB2 TOM1 TOR1B TPRKB TRA2B TRAF1 TREM1 TRIM38 TRUB2 TSC22D2 TSC22D4 TSPAN13 TSPAN31 TUBB2A TUBB4B TUBGCP4 TXNDC16 TXNIP TYW5 UBAP1 UBC UPB1 USP11 USP14 USP53 WASL WDCP WDR45B WDR6 WDR7 WDR91 WSB1 WTAP XKR8 YTHDF3 ZC3H12C ZFP36 ZFP36L2 ZFP90 ZMAT1 ZNF10 ZNF124 ZNF140 ZNF22 ZNF267 ZNF273 ZNF366 ZNF491 ZNF670 ZNFX1 ZSCAN32

Column: pnas.2422236122.sd01.xlsx-DC3_bulk-Unnamed_25
Genes (190): ACKR3 ACSL1 ADM AKIRIN1 ALDH1A1 APMAP ARHGAP9 ARID5B ARL5B ARL8B ARMCX1 ARMCX3 ARSK ATP10A ATP1B1 ATP1B3 ATP2B1 B3GNT5 BBC3 BRIX1 BTBD10 BTG2 BTLA C3AR1 CA2 CACNB1 CACUL1 CALCRL CAMSAP1 CCL3 CCL3L3 CCL4 CCR1 CCR7 CCRL2 CD55 CD83 CD86 CDC7 CDKN1A CDYL2 CENPK CKS2 CLEC7A COQ9 CPNE2 CSF2RA CXCL2 CXCL3 CXCL8 CYBC1 CYTIP DAB2 DAPP1 DDX10 DDX3X DIPK2A DNAJA1 DNAJC13 DUSP10 DUSP2 EGR1 EGR2 EGR3 EMP1 FAM53C FASTK FIG4 FPR1 FSTL1 GK GNA12 GNAI1 GOLT1B GPBAR1 GPR55 GTF2B HAPSTR1 HAS1 HAUS3 HAVCR2 HCAR2 HCAR3 HIF1A HIVEP1 HMOX1 HTRA1 ID3 IER2 IGLL5 IL1A IL1B IL1R2 IL1RN IL4I1 IL6ST INTS3 IRAK2 IRS2 IST1 IVNS1ABP KBTBD11 KPNA2 LIN54 LPCAT3 LRG1 MAFB MAP3K5 MAPK8 MAT2A MCPH1 MFSD2A MGAT1 MITF MRPL34 NAB2 NABP1 NAMPT NCDN NCR3LG1 NECAP1 NFE2L2 NFKB1 NME7 NRBF2 NSUN5 NUDCD3 NUDT18 OCEL1 OGFOD1 OLR1 OMA1 OTUD1 P2RY10 PEAK3 PHACTR1 PHLDA1 PIM2 PLAG1 PLEK PLIN2 PPP1R10 PPP1R21 PRKG1 PRLR PSMD12 PTGDS PTGER4 RASGEF1B RBPJ REL RGL1 RGS14 RNF144B RNF149 SAMSN1 SAR1A SDC2 SDF2L1 SERTAD1 SGK1 SH3BGRL2 SLC25A44 SLC38A2 SOD2 SQSTM1 SRC ST3GAL1 STK32B TAFA2 TANK TASL TCL1A TFCP2L1 THUMPD1 TLR2 TMEM154 TNF TNFAIP6 TNS1 TTN VILL VKORC1L1 WSB1 XKR8 ZDHHC6 ZFP69 ZNF124 ZNF180 ZNF681

Column: pnas.2422236122.sd01.xlsx-tDC_Bulk-Unnamed_1
Genes (103): ACTG1 ALDH8A1 ANGEL2 ANGPTL1 ANKRD34A BACH1 BCL2L15 BTG2 CBX2 CCDC17 CCDC170 CCNE1 CDC20 CDH17 CEP55 CHODL CSF1 CYP2J2 DDX5 DOCK4 DSG2 EHD4 EPHA4 FAAH2 FBXL13 FCAR FIG4 GLIPR1L2 GPA33 GPR63 GPR84 GTSE1 GYPE H1-7 HECW2 HMMR IFI35 IL1B IL23A ILDR2 ISG15 IST1 KAT2B KIAA1549 KIF23 KLRG1 LAYN LRP11 LRP1B LRRTM2 LY6E MID1 MST1 MYH6 NAP1L3 NEK2 NID1 NKX3-1 NUP210L OAS2 OGT PAQR6 PIK3R3 PLAAT2 PLS1 PMCH PPFIBP1 PRSS57 PSMB8 PSME1 PSME2 PTK2B RANBP17 RASGEF1B RB1CC1 SCD5 SCNN1A SLC16A6 SLC22A23 SLC35G1 SLC38A2 SLC5A9 SMARCA1 SPOCK1 SSPN ST6GALNAC3 STAT2 STK38L SULT1A2 TASL TNNT2 UBXN2B UFL1 ULBP1 VSIR WDR64 ZBBX ZNF215 ZNF221 ZNF300 ZNF404 ZNF471 ZZZ3

Column: pnas.2422236122.sd01.xlsx-tDC_Bulk-Unnamed_9
Genes (363): ADARB1 AGBL3 AGR2 AKR1C1 ALDH8A1 ALPK3 AMY2B ANKRD27 ANKRD34A ANLN ANXA1 APOBEC3A ARHGEF9 ARL4A ARL4C ARSK ATP13A1 ATP1A1 ATP6V0A1 ATP6V1H ATXN2 B2M BBS12 BBS5 BHLHE40 BLVRA BST2 C18orf54 C5AR1 CACNA2D4 CALCOCO2 CALCRL CAPG CARD8 CASP1 CASP4 CBX2 CBX5 CCDC171 CD14 CD200R1 CD300LG CD4 CDC20 CDH1 CDH17 CDK2AP2 CEBPB CFAP44 CFAP70 CHD4 CHRDL1 CHST5 CLDN19 CLEC4D CLEC5A CLEC6A CLEC9A CLGN CLIC1 CLINT1 CMPK2 CNOT12 CORO2B COX5A CPAP CSRNP2 CST3 CUL1 CUL9 CX3CR1 CXCL16 CXCR4 CYP27B1 CYP2J2 DCLRE1B DDIT3 DDIT4 DDX3X DEPDC1B DGAT2 DIRAS3 DMC1 DNAAF8 DNAH11 DNAJC18 DPY19L4 DUSP2 DYNLRB1 ECE1 ECH1 EFR3A EHD4 EIF2AK2 EIF2AK4 EIF4B EMC9 EPSTI1 ERCC6L2 ETV3 EXO5 F2R FAM20A FBXL13 FBXL2 FBXW11 FCAR FCN1 FHIP1A FHIP2B FIG4 FOSL2 FTL G0S2 GADD45B GBP1 GCNA GIMAP6 GLRX GNPTAB GPA33 GPR21 GPR84 GRPR GSTCD GTF3C2 GUCA1A GYPE GZF1 HBEGF HDAC1 HECTD2 HECW2 HELLS HERC2 HERC5 HLA-A HLA-C HLA-F HLTF HMMR HMOX1 HTR3A ID2 IFI16 IFI27 IFI30 IFI35 IFI44 IFI44L IFI6 IFIT3 IFITM1 IFITM2 IFITM3 IGHMBP2 IGSF6 IL17RB IL23A IRF7 IRF9 ISG15 ISG20 ITIH4 KCND1 KCNJ1 KCNK10 KCNK9 KCTD9 KIF21B KIF23 KIF3C KLF10 KLF12 KLF5 KLHL17 KLHL3 KLRG1 KPNA6 KRT5 L2HGDH LAP3 LGALS1 LGALS9 LRP1B LRRC3 LRRC49 LRRC70 LY6E METTL13 METTL5 MFGE8 MICALL2 MID1 MNDA MPP2 MRPL12 MSR1 MST1 MX1 MX2 MXD1 MYH6 MYLK3 MYOM1 NAIP NAMPT NCALD NCAPH NCAPH2 NEURL4 NGFR NID1 NMI NPPA NRG1 NUP210L NXT1 OAS1 OAS2 OAS3 OASL OGT OR52N4 OSER1 OSM PAQR6 PARP9 PARVG PDCD1LG2 PEX11A PEX12 PFN1 PGBD4 PHF11 PHLDA2 PHLPP1 PIM1 PLAAT2 PLAC8 PLEKHA6 PLK1 PLK3 PLS1 PLSCR1 PMAIP1 PML POLE4 POLH PPA1 PPIB PPP1R12B PPP1R16B PRKN PRSS57 PSEN1 PSMA4 PSMA8 PSMB9 PSME1 PSME2 PYCARD RAB20 RAG1 RALGAPA1 RANBP17 RASSF2 RDH5 RFLNB RGL1 RIBC1 RNF149 RPH3A S100A8 S100A9 S1PR3 SAMD9L SCNN1A SCO2 SCRN1 SELENOK SELP SEMA3G SETD2 SFI1 SH3PXD2B SH3TC2 SHISA5 SLAMF1 SLC16A4 SLC16A6 SLC25A23 SLC25A3 SLC35D1 SLC38A1 SLC39A10 SLC5A5 SNAI1 SNX2 SNX22 SP110 SPAG8 SPATA31G1 SPTLC2 SSB SSH2 STAT1 STAT2 STRAP STXBP2 SULT1A2 SZT2 TAP1 TBL1XR1 TBX19 TCF19 TDRD1 TEDC2 TFB2M TGFA TGFB1 TGFBI TGIF2 THBS1 THG1L THTPA TLN2 TMEM186 TNFRSF11A TNFSF13B TNNT2 TNRC6C TP53I11 TRPC6 TRPV1 TTC23 TUBA1C UBE2L6 UBXN2B UFL1 URB1 USB1 USP18 VASN VCAN VHL VSIG10 XAF1 YRDC ZBTB1 ZBTB40 ZC2HC1C ZFP37 ZFP69 ZNF182 ZNF277 ZNF300 ZNF329 ZNF442 ZNF547 ZNF8 ZNF879 ZSWIM9
